Gene lists read by software from the paper's tables and supplementary files (Rummagene). Names were converted to human gene symbols, whatever the organism studied; row order is not kept.

Genes (9): LRP5 GAPDH CD8B CHLSN CBX6 FOXP3 LCN2 CD4 MVD
Column: DataSheet_1.docx-4-Ensembl_ID
Caption: Germany (“Bochum cohort”) or at University General Hospital of Valencia, Spain (“Valencia cohort”) ( **Supplementary Tables 1**)  Click here for additional data file

Paper: PMC10043382
